Gene lists read by software from the paper's tables and supplementary files (Rummagene). Names were converted to human gene symbols, whatever the organism studied; row order is not kept.

Genes (15): AUTS2 CHD8 HUWE1 INTS5 LRP5 MECP2 MRTFB NUP98 PITPNM1 PLEKHH2 RBP3 SEC31A TRAPPC9 VPS13D XPNPEP1
Column: nihms570379.nxml--Gene
Caption: P=0.006. All but one gene ranked in the top 15% of probable haploinsufficient genes (**Table 1**)  De novo mutations in the Top 15% Ranked RVIS GenesMLL2VPS13DLRP5HUWE1CHD8AUTS2TRAPPC9MKL2NUP98PITPNM1SEC31AINTS5RBP3MECP2PLEKHH2XPNPEP1

Genes (64): ABCC3 ADGRV1 AP3D1 ARMC9 ARNT2 AUTS2 AVEN BAHCC1 CAMTA1 CEP120 CFAP161 CHD8 CPLX3 CRISP1 DAPK1 DYRK3 FBN3 HPDL HUWE1 ICAM1 INTS5 IRX1 KIF25 KRTAP4-1 LDLRAD3 LLGL1 LRP1B LRP5 MAN2B2 MECP2 MRTFB NCAPD3 NHS NIP7 NUP98 OR56B1 PER1 PIEZO2 PITPNM1 PLCD4 PLEKHH2 PPM1E PRKDC PRTG PTK2B RAI14 RBP3 RTTN SEC31A SERPINA5 SLC13A1 SLC3A2 SLC7A11 SYT9 TDRD5 TECTA TEK TFCP2L1 TNFRSF13C TRAPPC9 TSPAN16 TTN VPS13D XPNPEP1
Column: NIHMS570379-supplement-2.xlsx-LGDFinal_new_txt-RefSeq_Gene_ID

Paper: PMC4031262
